Paper: PMC6352710 (part 6 of 14)
Source: Rummagene, which extracts columns of genes from supplementary tables. Genes are given as human symbols even where the study used another organism, and not in the table's order.

Column: mmc8.xlsx-Data_S7_Curated_geneset_list-Unnamed_28
Genes (478): UGT1A3, NCK1, AGL, PSMB10, RPS6KB2, SMPD4, DLAT, KPNB1, NUDC, PRELP, MAP2K6, NUP153, CAB39, CCL27, ZBTB32, CCR5, CHRM5, ST3GAL2, BAD, NME2, SGPL1, GNAI3, C8B, ASPA, PRKACA, BGN, AQP4, HDGF, UBE2F, RPS6KA2, CD19, DOT1L, ADCY1, ATP6V0A2, SLC7A3, MARS2, ATF1, PSMC1, SOS1, NMU, ATP8B1, POLR2D, RRAS, CGA, CDT1, RPS6KA5, GLRX, TNFRSF1A, EREG, HCST, IRF1, PSENEN, PLA2G2F, IL4R, VPS28, STXBP1, PLK4, MAPK8, ITGAL, WNT9B, TIMP1, CNOT3, LPIN3, ABCG5, NEFH, GLIPR1, PLIN1, TIMM21, GALT, IDH1, DVL3, CASP3, AARS2, RPL26, AIRE, COL12A1, SNAP25, GADD45A, SUCLA2, TFRC, GNG8, RASGRF1, GNB1, TCF7L2, SCARB1, RFK, CDK1, KPNA5, PKLR, PSMB1, PSMC4, RAC2, ERCC3, ARPC1B, COL4A6, POLR2K, LIN9, CASP6, CHSY1, BCL2, COL11A1, TGFB3, PERP, ARRB1, GNG12, JAK1, IL5, IFNA13, MRPL11, SCT, HLA-DPB1, PAFAH1B2, PLCB4, HEYL, UBE2G2, NCK2, RPS6KA3, AKT2, LTBR, CENPK, P2RY12, SLC35B4, MED1, CHP2, DAB2, STAT5A, RPS5, GSTA2, CAV1, UGT2B10, AGTR2, B4GALT2, RAP1A, FGF5, TSC2, IGF2R, FGF6, PIK3R5, PRKCD, IFNA17, RPS6KA1, CALML5, MAPK1, CYP7B1, KL, NME5, UGT2B11, POLD2, SEH1L, HTR3A, GNG2, SLC6A5, PDPR, MNAT1, HCN1, DHX9, MAP2K3, PRKAR1A, SRD5A3, APEX2, CHRNB2, PSMB6, IRF2, CCT6A, ITPR3, CYP2C8, ITGA5, IRAK1, LCLAT1, EXOSC7, CBS, CUL2, GTF2H1, B4GALT3, TBP, H2AX, PPP3CA, FCGR2B, PTEN, GNG13, RAE1, UGT2A3, ITGB1, PRKCG, POLD1, PELI3, CYP3A5, CCNT2, TOP3B, MAPK3, PSMC2, UCHL5, CTSB, UGT1A4, ATG12, MGAT5B, H4C15, GJA10, CTNNA1, GTF2H3, RAPGEF1, NFATC4, SLC17A5, OGN, FASLG, CTNNB1, SNRPD1, COL4A5, FGD4, HMGCS1, AP2A2, PSMD1, CD22, SLC25A4, STT3A, SNRNP200, MYL12A, COL6A3, GALNTL5, NFATC1, NDUFA3, SDHA, MAPRE1, IRS2, UGGT1, GNG10, ALDH3A2, NELFA, IMPA2, POLR2A, GTF2E1, DVL1, ACACA, PCCB, HLA-DQA2, ARHGAP4, NPPA, RUVBL1, DEFB103A, MAP3K7, MT-ND5, HRAS, SPRED1, APOA1, ALG8, NCOA3, SRC, RAC1, GTF2F1, PPM1L, H2BC15, RPL5, DNER, PSMC6, GRB7, TLN1, UGT1A7, CNOT7, ORC3, APH1A, IDS, NEK2, ATP2A1, CTSS, MAGOHB, DBT, PIK3R1, HES5, BRAF, GNG4, CD28, CAMK1, ZNF543, RICTOR, GPC5, PSMB9, FOXO4, AP2M1, PFKFB3, ADPGK, CDC20, ECHS1, LSM11, MAP2K4, KCNJ4, ACTG1, CLDN14, GRAP2, CHST14, SLC35D2, DAAM2, IKBKB, MYC, SMAD4, GNG3, PIP4K2A, PROZ, POLR2L, AP2A1, EIF4A2, FDFT1, CDC45, MDM2, GLA, BEX3, RPA1, NUCLEOLIN, PSMC3, PSMB8, BOC, MAD2L1, RFC5, ERN1, OR11G2, FLT3, TCF7, ICAM1, DGKB, ITGA2B, HS3ST4, CCKBR, SUPT5H, F11, ARHGEF2, TNFRSF1B, ORC1, PPP3CB, PEDS1-UBE2V1, PSMC5, GNB3, RHOG, PPP2R2C, SEC24B, MAP3K14, GPI, SLC6A19, ELAVL1, RIT1, GNAI1, CAMK2D, ABCB9, RPL13A, SLC35A4, HLA-DRB1, RANBP2, DGKQ, RBCK1, UBE2R2, RPA2, TLE2, CCND1, STIP1, MYO18A, IL12B, INPP4B, HEMK1, H2AC20, SRSF6, PLCG1, DMD, PPP2R5B, DGKG, GSTA4, NR4A1, MCM10, COX7A1, OR7D4, PSMB2, CLASP1, RPS12, KCNH1, ITPKA, MYD88, PIK3CB, POLR2E, RB1, PFDN4, FGF22, KCNMB1, MEF2A, KHSRP, CREB1, DEFB124, GSK3B, RAC3, GIP, GFRA4, TRIM25, PSMB5, MAPKAP1, KIR3DL2, DNALI1, BCAR1, CAD, TFDP1, BBC3, CYP11B1, AQP3, ADIPOQ, IL1A, MT-ND2, PDPK1, AKT1, CDH1, CADM2, ENPP7, C7, POLR3G, ACTN1, ACTN2, CEP164, GNB4, ASB7, FGF20, IL1RN, LAMA1, PHLPP1, PDCD1, PSMA1, H2BC3, SHC2, MAP2K2, PPAT, ORC2, PICK1, CDC42, ARHGAP8, MAPK7, ALDH18A1, GAB2, ENO1, MAPK13, AGRN, PLA2G2A, MAFF, CHDH, IFI6, PMM1, FGF23, FGF14, MUC2, PIK3CD, ARHGDIB, ABCB4, SLC1A2, RPL10A, PAK1, BMP4, MGLL, HTR2A, POLR2F, CASP8, CXCL12, GPBAR1, ACOX3, LGMN, IQGAP3, VPS4B, CALM1, IFNA8, NUP35, MAML2, ALDOB, NUP37, FGF1, TF, CALM3, TUBA1C, C1QC, B3GNT2, CLDN1, POLR2G, DPM2, PROS1, MYL6, CANT1, B3GNT7, TRIO

Column: mmc8.xlsx-Data_S7_Curated_geneset_list-Unnamed_29
Genes (448): IFNA14, MAPK3, HLA-DRB4, ITPKB, PSMC2, PSMC5, PSMB9, UGT1A4, ATP7A, BCL2L1, B4GALT6, SF3B3, RAF1, CDC7, GADD45G, CARM1, JAM2, FGF20, NFATC2, USE1, STAG1, DEFB125, NDUFA1, ARIH1, FAF1, PDP2, CD79A, RXRA, SLC24A5, MEF2A, GSTM1, ATP6V0A2, EXTL3, MAPK8, GLB1, TCF7, LIMK1, ABCG8, GLP1R, FGF19, TENT4A, SNRPD2, B4GALT7, IL2, ORC4, PIK3R5, C8A, PMM2, COL13A1, MAP3K5, FGF6, PIGR, ST3GAL1, ACSL5, CDC42, SLC2A13, CHAT, MAT1A, H2AZ1, PF4, PSMB10, ATP1A3, GNAI2, PSMB6, ADORA2A, PFKFB4, ABCG1, PSMC6, PTK2B, NMU, DPM1, ASB8, TKFC, CALML5, PLCG1, SMG1, FGF7, CD28, TRIM33, PSAP, KCNA1, ALG2, SLC25A4, PRIM1, MTMR7, XDH, SLC5A6, CHRNB3, TCF7L2, UGT2B7, GNB4, RFT1, MAP3K7, HLA-DPB1, PSENEN, CDC45, TFPI, ODAM, MAP2K6, MT-ND3, LMAN1, MAP2K3, MTOR, EIF2AK3, GNG4, ARHGDIA, AP1B1, ATP6V0D2, RAPGEF1, MED8, PSMB7, AKT2, IKBKB, PIK3R1, RPL6, NRAS, PRKAR1B, CCNE1, TLR5, TBL1XR1, NTSR1, SLIT2, SMAD2, JAG2, RPS6, MX1, NMI, NOD2, GNG8, CTNND1, HLA-DQA1, PSMD2, CD226, ITGA7, CCT8, PKM, DDC, RAP1B, ATP9B, SLC31A1, GSPT2, OR7G1, DGKG, FST, CCR6, H3-3A, GMPR, SYK, TNFRSF1A, TRIB3, LAMB2, IRF2, GNG12, MAGOH, NECTIN3, ADCY3, DHPS, PRG2, ALOX12, DTYMK, AMPD1, CNTN2, RPL26L1, PI4K2B, TIMP2, RPS27A, SIKE1, CYP2C9, AGO1, LSM2, PSMC3, ITPA, CUBN, ACER1, ABCA1, PSMB3, CAB39L, SSBP1, ARRB1, TMOD1, AVP, ELMO1, TGIF1, CYP11B2, MAPK1, MDH1, CADM1, POLR2L, CD22, COP1, GNG5, POLR2H, LIG3, SLC7A7, CXXC1, ETNK2, PTEN, PRKAG1, ART4, IDH2, RARA, GNG11, LRP1, FGF22, FMOD, CAMP, GTF2H4, SLC10A6, PLA2G5, PRKX, CTSK, EIF4E, RPS13, ITGAL, CNOT4, HRAS, HELZ2, STAG2, RPA3, NCR2, TFRC, ATP2A2, POLR2B, ENO1, RAC1, AMACR, CRKL, GTF2H2, POLD2, AGT, AKT1, RPA1, ORC2, LPCAT4, GALNT5, APLNR, SLC25A5, POLR1D, SLC1A3, CACNA2D3, UBE2N, AP2A2, SRSF7, ICAM2, NME5, FOS, SRC, DMD, PDPK1, DGKH, NRG2, ARHGEF5, IRAK2, PLA2G12B, KCNH2, RAE1, IFNA10, GNB2, UGT2B15, MAP2K1, ADRB1, AP2B1, ADH1A, PFDN5, KRAS, POLR2F, ARHGAP30, VEGFD, PTK2, CBS, ZNF143, SMAD4, NSD2, GNG2, CYP4A11, NELFE, IL10, RPA2, CTLA4, GSR, PSMB2, PLA2G2D, TEX12, KIF4B, IL11, MEF2C, SUCLG1, NFATC4, JAK2, CD79B, ARSI, PSME4, MDM2, WARS2, IDUA, SAT1, IL5, NOS1, CAMK4, NUP85, ALDH7A1, NFKBIA, H2BC14, ASB15, PLA2G4E, ATP6V0E2, GRB2, MYH14, B4GALT2, CASP9, CACNA1C, MAPRE1, GNE, ALDH5A1, LMNA, UGT1A1, PRKAR1A, BANF1, SHH, TAB1, AQP4, CDC27, UPF3B, HIBCH, KIF4A, CCL15, ZNF441, GRIA1, RNASEH2A, WNT7A, PLTP, LCMT1, DEFB107B, SLC25A1, PSMD1, SCTR, DBNL, MAP3K1, FGF17, CFTR, PRKACA, TRPC3, COL9A1, RNMT, SH2B1, HTR2B, ARHGEF9, NUP42, ITGA11, TEX15, SRSF1, ABL1, POLR2G, FEN1, RPS6KA3, PPARA, NPFFR2, FOXO4, ITGB1, RPL24, CLDN9, MUC4, CHMP2B, TLE3, AP2S1, PLK4, COL5A1, NFKB2, IRF3, KCNJ5, MT-ND6, DCP1A, PPP3CB, KAT2B, UBE2L6, VAMP2, PIP5K1A, COX7A2, HS3ST3B1, TPI1, AP2A1, OCRL, SLC2A2, CSNK1A1, HSPA1A, PIK3CG, NPY1R, ARSK, CALM2, TRIM24, SYNJ1, RPS6KA1, ITGB7, ADCYAP1, CSTF1, PSMC1, HMMR, ARFGAP1, SKP1, SLC43A1, PPCDC, UBE2T, CLU, FGF2, STAT5B, NFAT5, ERCC6, PPP3CA, POLR3F, PSMC4, ATF1, APC, MYO5B, ALDH2, ARF1, COL11A2, AKAP5, CERS5, PRKACB, CYP3A7, ACACB, BRAF, MAPK12, FHL2, RPA4, IL12A, PAFAH1B1, PGK2, CARS1, PIAS2, PRKDC, POLA2, GNAL, GINS4, GNB1, POLR3B, PSMA2, RASGRF2, GTF2E2, PLA2G4A, TUBG2, CCT6A, UBE2G1, CASP3, HSPA8, OR11L1, POLR2C, RBP2

Column: mmc8.xlsx-Data_S7_Curated_geneset_list-Unnamed_30
Genes (432): GNGT1, PPP3CA, COMT, ADCY2, SNX9, AQP5, TLE4, GAD1, ALDH7A1, STAT5B, PRKACG, CYCS, GOT2, CSF2, PDPK1, BMP2, OR5P2, FYN, PSMC6, RPS6KA2, UGT1A3, PLA2G1B, CACNA1S, PLCG1, TAB3, NFKBIB, STAG3, RICTOR, PRDM9, MEF2C, H3-3B, AKT3, CRB3, TCF7L2, MAPK13, CSTF2, SEC61A2, CYP2C9, SRSF2, ETF1, MCFD2, HNRNPA3, MAP3K7, WNT1, PRIM2, PSMC3, SOS1, EHHADH, TPI1, PARN, GNA11, OR1M1, ROCK2, CP, TIRAP, RPS6KB2, ARHGEF1, SYNJ2, MYDGF, DLD, POLR2I, GNG3, GFUS, ATP6V1C2, LMNB1, ADRB2, SMAD4, SLC2A7, CENPH, PPP2R5E, BTRC, SRGAP3, PSMC2, ELOVL4, HSP90AA1, STX5, HLA-DRB1, HSPA5, PRKAR2A, F13B, GRB2, MCM8, NPFFR2, AKR1C4, CALM1, MUC5AC, GNB3, RPS14, PNLIP, LPCAT2, EDN1, TNNC2, STAT5A, IFNA21, PCM1, CLDN17, CARD11, COL12A1, CLDN15, FLT3LG, RNGTT, SRD5A1, DEFB104B, AK5, PSME4, CYP17A1, APP, COL15A1, GAB1, IDH3A, CAB39L, ABL2, MUSK, ORC5, ULK2, AP2A2, RFXANK, CENPI, SRC, PI4K2A, CYBRD1, RELA, DYNLL1, CRKL, PIK3R2, COL5A2, GNG5, PSMB8, NDUFA1, PDE3B, TCEA1, ARPC3, PSMB7, NOS2, PLA2G12B, FGF22, GFAP, ADH1A, CHID1, STRADA, MAN1A1, RPL36, UROD, PSMC4, MT-ND4, ITGAV, ASAH2, AP2M1, SLC28A2, GSTA4, SLC7A7, HTR2C, NUP43, LSM7, PPM1A, MAP2K7, DCC, AP2B1, B4GALT1, GTF2F1, MX2, ST3GAL1, ORC4, IKBKB, POLE, UGT1A6, COX4I1, POLR2G, HNF1A, ATF1, ICAM3, CYP3A7, POLR2C, SUCLA2, FMO5, PLA2G4F, ILK, ITGA5, RAC1, ELL, NFATC3, PFKL, RARS1, CYP2C18, DGKB, PLPP1, ABCB1, IL2, NUP214, CAMK2A, CACNA2D3, KIT, FGF17, ATP1A2, IFNA14, MAPK1, ABL1, HLA-DRB5, DEFB128, SF3B1, ASB9, PLA2G4A, POLR1H, MAPK11, CLASP1, DPAGT1, BHLHE40, H2BC13, JAML, SV2C, CSNK2A1, MYC, COL9A2, RPS7, TAF4B, MMP7, PSMB4, SDCCAG8, LEPR, TRIB3, CFL2, POLR3F, PRKDC, TNFRSF13B, NFATC4, DGKQ, HS3ST3A1, AASDHPPT, PSMD3, AGRN, SLC9A9, NPY2R, CTSK, IL18R1, PRKACB, JAK3, PSMB10, STAT6, CHRNB4, EI24, GRAP2, RPL7, PIK3R5, MMUT, FBXW5, RNF135, LIMK2, GTF2H3, PSMA3, ENO2, ATP6V0E1, CCR7, HLA-G, HDAC1, VIP, NINL, SLC25A6, IARS1, IRF4, TUBA3D, SELL, UBE2E3, ITGAM, ADCYAP1R1, ATG5, NAGS, ALDH5A1, VAV2, PIK3R1, CDC45, KCNA2, NFKB1, MAPK12, EXT1, MAML1, CALML5, HLA-DQB1, MVB12A, BMAL2, TRIM37, B4GALT5, DTYMK, GSS, GNG13, EXOSC8, FGF16, COX8C, KCNQ1, SUPT4H1, ASB12, CACNA1D, VAV1, UGT1A1, MAG, AHCYL2, LAMB3, PSMC5, ATP7B, TPSAB1, NUP155, ITSN1, NCOA6, SEC61G, AMPD3, MAP2K6, CHST5, MAPK14, PRKACA, SLC6A18, MAP2K5, BLOC1S3, DNM2, CYP4B1, ZNF440, CTH, AP1G1, CD14, MAN1A2, HDC, CTSL, VAPB, SHC1, GNB1, DCTN6, DGKH, U2AF1, TBXA2R, SLC7A6, EEF2K, NGEF, MAPK8, EXTL2, PLK1, AKT2, MAP3K1, FGF1, ITGB1, FGF8, IKBKG, GSN, TNFRSF1A, RB1, PSMC1, DVL2, NFKB2, HLA-DRA, RAD21, PFKP, UPRT, PPBP, PSMD1, CALM3, MBOAT1, SDHA, NCBP2, RPA3, IDO2, GTF2H1, SKP1, NAGK, FGF3, MAP2K1, ATP2A3, RASSF1, NUDT2, ASS1, F2, PIP5K1B, NCAM1, H4C15, SNRPD3, GFPT2, GZMB, PSMB3, MAPK3, WNT9A, POLR3GL, GBP1, RPA2, RPL29, CREB1, POLR2H, FGF7, SLC1A4, ITPK1, PEX5, SRSF1, IRF3, ITPR2, ADCY5, SEMA6D, BMX, RARG, ATP6V0D1, PIK3CA, ANK1, PROKR1, ATP1A1, AKT1S1, MAPK7, ITGB2, PDGFRB, PRG3, KCNJ6, CD79B, EIF4G1, IL2RA, ARRB2, PARP1, EP300, CAMK2G, PSMD2, H2BC5, NFKBIA, NT5C1A, ADA2, STARD5, GSTM4, ACER2, MT-CO3, GPX1, RPS6KA5, TRPC4, ABCC8, HERPUD1, PPARG, EGF, GSK3A, SYN1, THBD, GNG7, IRS2

Column: mmc8.xlsx-Data_S7_Curated_geneset_list-Unnamed_31
Genes (419): ARHGEF2, MCF2, IFNA6, PIK3R4, DGKG, SLC11A2, NUP93, ITPR2, CHIT1, GTF3C5, NCK1, H2BC15, PNLIPRP2, TBK1, CALM2, ATP10A, POLE2, RAC1, CFL2, HTR4, CER1, EHHADH, PSMB5, SMG6, ITPR3, LAMC1, GPX7, RPS6KB2, DNAJC8, INPP5J, COL2A1, PRKAR1A, FLNC, FLT3, C7, MAP2K2, NDUFA2, KDR, ATP6V1E2, GAB2, PFKM, CDIPT, SEC61B, SRSF3, KCNA3, CTSS, BMF, ABL1, PRPF6, EMD, VAPA, SLC16A3, ASNS, SLC8A1, PSMD3, ENO3, FBXW8, SIN3A, HNF1B, PRKAR1B, LAMC2, IDH3B, OR5P3, AGO2, PTGS2, RIPK2, CCNT1, CACNB1, NR4A1, FGF9, GSR, CD40LG, ESRRA, SRSF2, GTF2E1, NOD2, MAPK3, RFC1, PIK3CA, SLC7A6, TAB1, NFKBIB, CHST2, PSMB8, TAF1, POLR2I, STAT5A, PLA2G2D, HLA-DRA, NAGLU, C1QBP, TAF6, PSMD2, PSMC1, SMURF2, HCK, MTMR3, WNT7B, PIK3R5, SLC6A19, MAX, UPF3B, EXOSC3, GH1, DAO, ATP1A2, VAC14, CASP3, PSMB4, IKBKG, ARSH, COL9A3, TLR3, SOS1, MAPKAPK2, GSTM5, MLST8, SDHB, PSMA8, GINS1, MAPK13, GNG8, DFFA, UGT1A1, NFATC1, RPA3, CYP7A1, UGT1A10, SNRPE, CASP1, COL6A1, KRAS, TUBGCP2, MAN2A1, MAN2A2, UBE2F, PCNA, PLK1, NFKB2, GAB1, AHCTF1, SLC2A9, TIMM22, FGF4, RXFP1, MT-ND4L, MUC6, PLA2G5, NPPA, RPS8, RLN3, C1GALT1C1, PIK3CG, GNG10, RORA, MLYCD, RPS6KA3, DEFB130A, HS3ST2, HLA-DRB3, ARSB, SEC23A, MAPK9, NHP2, SLC67A1, SKP2, CD72, PSMD4, CCNA1, CPSF7, IL2RB, TNFRSF1B, SLC32A1, RPS15, GTF2H4, STAT5B, GNG2, PSMC5, CASP2, CD80, OGDHL, AGTR1, PLAAT3, CACNA1D, PRKACB, ERCC6L, CREB1, MAP2K1, PARP1, M6PR, ICAM4, UBA52, SCNN1B, ACTG1, SUPT5H, NFKB1, B3GNT6, GNGT2, GZMB, SLC7A9, ITGB3BP, CFL1, AP1B1, PC, ANK3, JAK3, NCOA1, TIAM2, VIPR1, ATP6V0E1, RRM1, GNG3, PSMC6, APOE, PSMC2, ASAH2B, DNAJC3, PRF1, HRAS, ABCC1, EIF4G2, TNNC1, SEC31A, CFD, ITGB1, NFATC3, MAPT, ETS1, GSK3B, ORC5, CADM2, CLDN18, YWHAB, RAD51, STAG2, PROKR1, PGAM4, PIPOX, PIK3C2A, TLN1, POLR2D, GTF2H2, SUCLG2, MET, HLA-DQA1, CCR8, ABCC8, AMPD2, CAMK2B, CTH, PABPC1, MAPK14, GTF2F2, GRB2, PIK3R1, NEDD4, CRK, CCN2, OVGP1, NFKBIE, F2RL3, UGT2B4, ATP6V1H, BDH2, PSMD1, PSEN1, PLEKHG2, CYP2C19, GNG7, COL16A1, GSTA4, MNAT1, AAAS, TRAF6, MAP3K1, DHFR, AKT3, NME8, POLR2H, MCM8, FAU, SESN2, ADRB3, PLA2G4A, CTSC, MAP3K7, CDC42, RPL7A, NR2C2AP, SRD5A2, MED1, KIR3DL1, NOS3, IKBKE, SYN2, EDN2, ISG15, GNB1, FPGT, SRPRB, NCALD, SPTAN1, UGT1A5, LPAR1, ELOVL6, IFNA16, JUP, NUP205, GNB2, PLD1, STX4, AP2B1, SLC28A1, MTOR, PSMA1, COL13A1, ITGB7, DGKQ, C8A, TP53, PHKB, DUT, CDK19, RPS6, DEFB106B, NRAS, ARHGEF5, PSMA4, POLR2K, FURIN, CCNH, OR1I1, TCF7L2, PRG4, GLCE, DSCAM, FOXO1, TRPC5, KCNJ9, EGFR, CTSK, PCNT, DNM1, H3C14, C8B, KCNQ2, RFT1, TNKS2, AP2S1, PRKAR2B, CPEB1, IL13RA2, UGT1A3, NFKBIA, ITGAV, IRS1, FBXW7, MYC, ADCY3, RELA, CHP2, ITGA2B, LCMT2, PHOSPHO1, GBA2, IRF7, PSMC3, PRKACG, ITGB2, GBP2, GFPT2, IGFBP1, CAMK4, HSPA2, NTHL1, CYP19A1, PIP5K1B, AKR1B1, IRF5, NUMBL, SLC1A5, CYP2D6, PSMC4, CHERP, NQO1, VDAC1, AGT, RHOD, POLR2J, PSMB9, VCAM1, PRL, COX6C, APOC3, HMGCS2, SHC4, JAK2, FGF8, BPGM, GRIA2, CSTF3, H2AC19, PIK3R3, PLCG1, H2BC3, GNA15, CHRND, RPL28, AQP6, CAT, PPP2R5D, B4GALT6, CCL28, PRIM1, PPP1CA, ADCY1, FLT4, H2BC1, TARS2

Column: mmc8.xlsx-Data_S7_Curated_geneset_list-Unnamed_32
Genes (406): ARHGEF19, LLGL1, ATP6V1E2, NDUFA3, CCDC126, MLST8, PSMD14, ADAMTS3, ITGAV, IKBKE, NEK2, CD4, BTC, COX15, MAML2, HRAS, PSMC3, GRB10, CYP8B1, FUS, EGF, NAA38, PTPN6, SDCCAG8, DIS3, OR6C1, PSMD4, TAF4, GINS2, ARHGEF11, FGF20, CYP2E1, DRD1, PLA2G12B, SCNN1A, PSMB10, ACD, B2M, TPO, DPM3, HLA-A, TLR4, ARSA, NFKBIA, HLA-DQA2, CREBBP, KRAS, NFKBIB, EIF3K, FGF10, INPP4B, NRAS, C6, IRF6, FUT4, PSMB5, NME4, SMG5, SOS1, SPTLC2, MAPK10, NOS1, OCLN, HS3ST1, FGF5, PEX3, SRSF4, ASAH1, FGF9, UNG, POLR2J, DOCK2, KCNA4, PIK3CG, TFDP1, CARD18, ACACA, IGLL1, ATP10D, CHRNE, NELFA, ALAS1, GSTM4, JUN, DHX9, SLC38A5, ANAPC5, UTS2, WNT7A, TNRC6A, PSMD5, PPAT, CXCL8, LCK, HSPA2, SMURF1, UQCRQ, UBE2N, FLNA, PTK2B, GSTP1, ATP2A1, EDN3, COL3A1, SNRPB, CDK5, ABCD2, PIK3R2, SHMT1, GNG12, PMM2, RRN3, GNG10, SPOCK1, FGF23, MAPK12, CENPO, PSMA5, DEFB132, PXYLP1, RASA1, RPS15A, KIR2DL1, SLC33A1, AQP7, SLC2A5, IFNA7, CFL1, H1-0, GUK1, GAB1, GNAI1, IL2RG, POLR1A, MAP3K7, DLG1, AMD1, RBX1, H2BC9, SMAD2, EXOSC1, AP2B1, LAT, HTR5A, TNNI1, ORC6, MAT2A, PRKACG, RXFP2, MAP2K7, RRM2, SLC2A6, POLR2E, GNB1, NFATC3, UGT1A3, HIF1A, NRG2, NCBP1, PSMB6, EIF5A, CPT1B, CYP21A2, RPL35, RPL8, MYD88, PATL1, AVP, COX5B, SRC, CYP2C19, LRRC41, POLD4, ADCY4, MTMR6, PIAS1, RPS9, DFFB, NCBP2, HSPA9, NFKB1, ACTB, UGT1A8, MAPK1, MYL2, INS, PSMC4, VDAC2, ASB15, HDAC1, ABR, CDC6, GABBR2, AGT, EXT1, ITGA11, COL15A1, PHKA2, RIPK2, GDI1, OXCT2, BMP7, ATG4C, DBF4, CASP1, COL6A2, ITGAX, PSMB9, PLA2G4E, TRMT11, CYLD, SDHC, PAK6, RPL27A, PSEN2, ATP6V0D1, SRPRB, CARD9, TLN1, EGFR, PSMD2, LAMA4, SYT1, ITGB3, MAP3K1, DIO1, IFNA17, CREB1, B4GALT5, TARS1, VIPR2, ADCY2, PPP2CA, GTF2E1, COL17A1, CHKA, DEFB105B, ENAH, EHHADH, CCNB1, ACOX2, GTF2H3, GTF2H1, MT-CO3, H3-3A, E2F3, PIK3R4, RORB, PRKAR2A, GNPTAB, PSMD1, PRKX, STX19, RFC3, PPP1CA, MCM2, CALM3, LPCAT1, CLTA, POLA1, EIF4G2, PDE1A, NECTIN3, AGTR1, TRPC6, MED18, GMPS, POLR2K, SLC32A1, YWHAQ, RAC1, GNG13, CDS1, ITGA1, MAML3, SERPING1, SRSF6, UBE2U, GBA3, TJP1, PRKAR1A, CAMK2D, DAO, HDAC3, PIK3CB, SOCS4, ACKR3, GNG11, MED13L, PSMC5, AKR1A1, PSMC6, CR1, CDC42, PRIM1, CYP2A6, MAPK3, MT-ND5, IDH3G, SEPSECS, FOXO3, WNT8A, ACOT8, NSL1, GTF3C4, PLA2G4B, GLO1, TBC1D8B, KCNJ10, PABPN1, NRTN, CACNB2, SLC34A3, RPS27A, PPP1CB, NUP88, GRB2, PCK2, INSR, GPX6, PSMA2, APH1A, FAS, C8G, C7, SNRPF, KCNQ3, CPSF1, CHST11, NUP58, ATP1A3, SHC3, GPD1, CMPK1, COL1A1, AKT1, GNB3, SPDL1, HPSE2, PSME4, UBE2D1, DNASE2, MT-ATP6, UAP1, RAB11FIP1, H2BC14, MAPK14, GRIA1, PFKP, LILRB1, CD86, CYP26B1, PLA2G12A, CLASP1, HYAL1, ARPC2, SH3GL2, GCDH, ARRB1, SLC6A18, ATM, PLK1, IL22, GNG8, ITGB1, OR10H4, PSMD3, H3C15, PLCG1, MUC7, ITPR3, B3GAT3, RHCG, MGAT1, SH2B1, DNM2, STAR, MCHR1, SEH1L, RAD51C, GNA14, SGMS2, CLDN20, HLA-DPA1, CNR1, UBE2E3, PRIM2, NME3, SORD, CCNT2, PIK3R1, EGLN2, HLA-G, GNG4, MAP3K3, SLC1A6, SLC8A1, POLR2I, MYH9, INPP5E, SETD1A, ADCY3, GNAS, PSMC2, SPCS3, GH2

Column: mmc8.xlsx-Data_S7_Curated_geneset_list-Unnamed_33
Genes (407): TCF7, PSMC3, KCNA5, STAT5A, MAPK12, FEN1, PTK2B, ATP2A2, PIKFYVE, FABP1, WNT8B, DNM2, SRSF7, MPST, IFNA8, GNB4, CCR1, NCBP1, PSMC5, RPS10, NMNAT1, RELA, INPP5K, CHST15, FGFR1, GNGT1, SDHD, SSRP1, ALDH5A1, ADCY5, SNRNP200, HMBS, DLG3, ATP6V1H, NFATC2, HSPD1, UBA52, RENBP, PIP5K1C, PRKG1, KIF13A, VWF, ADCY6, PSMC4, NFKB1, TAF4B, PGAM1, FASLG, HCST, ABCB6, AKT3, ADCY1, PSMD5, SOS2, RPL3, SNRPG, GNG3, SLC25A11, RFC2, ANAPC7, PSMB10, ATG4D, GNA14, CYP2F1, SLC9A4, RPL9, GNB1, SELP, KRAS, TAF5, C9, EXOSC9, EXTL2, ATP12A, ACSM2A, IRAK4, ATP6V1E2, POLR2A, EP300, ARPC2, LIG1, ASPA, CACNA2D3, CD247, FLNC, CERK, CFH, GTF2H4, PLD2, POLR2K, TSPYL2, AP2A1, MT-ATP8, MED9, POM121, LLGL2, GSK3B, BRAF, IL6, POLR2J, AK9, PPP2R5C, SRD5A3, GTF3C3, H3-3B, KCNMB3, UTS2, RPS16, PIK3CD, NFATC4, MT-ND6, CYP2C8, BLOC1S4, SRSF5, COL16A1, NT5C1B, FCGR1A, DRD5, KIF2C, LSM1, ACSM2B, IKBKB, VTI1B, SLC1A7, AKT2, SNRPD3, FBXO5, LTB4R, GLP2R, PQBP1, UGT1A7, HS6ST3, GALNT9, CTDP1, ZNF473, OCRL, FGF18, DHRS9, DCTN1, CAMKK1, POLA1, EXOSC2, NELFE, MGAT2, CD27, CAMK4, PFN1, CD40, MAPK3, ATR, DYNC2H1, DIO2, AQP9, ATF1, CCNE1, SPOCK2, SEC24C, DDOST, COL6A3, KAT2B, EIF4E, LDHAL6B, NMT1, POGLUT1, GDI2, TUBGCP2, GCLC, FLT3LG, PSMD2, RPSA, KCNJ12, ATP6V0D1, PAK2, MAGOH, CXCL16, NFKBIB, CACNB3, INSR, IFNA21, RAF1, VCAN, SRC, SLC25A10, ACADVL, TUBA1B, UGT1A10, NDUFS7, CACNA1C, DLL1, WASF3, H1-2, COL1A2, PSMB6, ACO2, FLT3, PSMD3, WNT7B, ASB12, ITGA2, COL19A1, NT5C, AVPR2, PLXNA3, GRK2, TSC2, LAMA5, SMPD1, CASC3, KIF26A, GOT1, CLDN17, PHKA1, GNG2, MAOB, PRKAR1B, VARS1, TAB1, GSTM4, PAG1, SHC3, ATP6V1F, DEFB103A, SPTBN5, ABCC11, GNG5, CYP11A1, CALM3, PPP2CB, ITGB1, GNG11, GTF2H2, BCL10, RORC, DMD, NUMA1, PSMD7, DTX3L, KIR2DL2, ACSS3, ADAM17, BCR, ST3GAL1, NRP1, PSMB7, PSMD1, EDNRA, PIK3R1, TLR5, TUBG2, DUSP3, PSMD4, VDAC3, NME5, LYN, EEF2K, CLTC, MGAT3, HSPA5, CYP2A7, MYH10, PPP1CB, MAP2K1, CHP2, CRK, AK5, PSMC6, TAS2R43, ACAP1, HMGA1, PRF1, PDE1B, PLPP2, ITPR2, CAMK2G, MCM3, RPL10A, GALNT6, POLR2F, HMGCS1, HLA-DQA2, CDC7, COXFA4, PLA2G4D, SLC23A1, PLA2G4B, ARHGEF1, PCK1, FGF6, ACAA1, KCNS1, ELOVL7, COX4I1, H4C15, HERC5, ENDOG, KNG1, SLC6A20, DPM1, HTR6, FGF22, PSMA6, CYP24A1, PRKAR1A, NFKBIA, GRIA3, RPS6KA1, SYK, PER2, COL4A1, MYLK, HDAC7, ALG14, MYC, CNR2, BGN, RXRA, HMGB1, EGLN3, RAE1, RHOA, POLR2L, ORC3, PSMC1, FGF10, NFKB2, CHRNG, VANGL2, PIK3CA, IL1R2, ACOX3, LAMA4, TRAF6, PDPK1, RBBP8, MYD88, SOS1, A2M, PSMB2, IL10, POLE, LPAR4, IL13RA1, PEDS1-UBE2V1, GCDH, FGFR3, CYP2C19, PSMA3, JAK2, ARSB, PHLPP1, STAG2, MAP3K9, MTFMT, WWTR1, PRIM2, GMPPA, OR2M5, EPS15, GUCY2D, CEP192, BAD, ATG7, RBMX, DGKA, LPAR1, C8B, MAPK1, RPS6KA2, CLDN11, TNFAIP3, HBEGF, CASP3, ITPR3, CENPU, GNAI2, CHKB, NUP210, OR6C75, KIR3DL2, EXT2, DAXX, AKT1, PPP1CC, TNNI2, GHR, CIITA, HLA-B, UBE2D3, CD55, IL3, IRF7, SHC2, CDC42, PTEN, SHC1, PLCE1, LEP, ATF6, DEFB103B, ZFP28, SAA1, MKNK1, PPP2CA, ALDH7A1, C5, SRSF9, DVL1

Column: mmc8.xlsx-Data_S7_Curated_geneset_list-Unnamed_34
Genes (385): RPA1, ADCY6, ABL2, ITGB2, UBE2J2, SLC47A2, SEMG1, RPS6KA1, PLCG1, PRKCZ, PSME1, SPOCK3, GNG8, NME1, BET1, CD74, BMP5, CACNA1C, NUP205, ART1, CHP2, GTF2H3, CREB3L3, POLR2L, POLR2K, FCGR3B, ADCY5, FLT3LG, JAK1, DIS3, TIAM2, PSMB7, SLC2A1, AGTR1, BRCA1, GNAO1, PLA2G2F, MAPK3, XPC, CDC45, DDOST, TARS1, CREB1, GSTM3, PIK3R4, ATP6V1G1, ATP2A3, CCR2, TGFB3, GZMB, WNT2B, SMPD1, TSC2, SDC3, PSMD5, PLD6, EDN1, PTEN, IL1A, MAP2K6, FBXW4, MNAT1, TNRC6C, ARHGEF16, IDH3G, CTSH, GATA4, CUBN, WNT8A, RPL10, AKT1, KIR2DL3, OR10AG1, VIM, APH1B, WARS1, RPL13A, AP1G1, CAMK1, PARVB, GSTK1, PLA2G1B, PSMD7, SRSF11, POLR2G, MGAT3, CRKL, MAP2K2, CD59, H3C15, IRS1, PSMA1, RPS17, TNIP2, UCKL1, LDHA, RPL3L, NUP153, IFNAR1, CYP26A1, ST3GAL2, CNTRL, MAP3K4, KMT5C, CDK1, CNTN1, BCAN, MCM4, YWHAB, LAMB2, NUP88, PRKCA, PPP2CB, POLD4, B4GALT1, NEFL, MALT1, SNX9, RPS6KA3, LMNA, ABCB7, USP9X, CDKN2A, PTK2B, GTF2I, FGF11, BDKRB1, CYP27A1, CNOT6L, SYNJ1, PSMC2, IL6, DLL4, HTR7, PSMD4, RPL10A, TIAM1, HDAC2, FLOT2, NFKB1, CP, CTLA4, CD3D, CHIA, F2, PSMD2, FGF17, XRN1, E2F2, SHC1, TRAF6, SLC8A3, ASAH2B, MAPK14, DYNC1H1, GATA1, PTDSS2, PLA2G4E, PAFAH1B1, G6PC3, HLA-DQB1, TBL1XR1, BMP8A, CCL2, DEFB135, MED8, SKP1, DUSP4, BECN2, UGT1A8, MGAT4B, GDA, ATP8B4, GALNT5, LAMP2, ACSL1, GNG7, PSMC4, STK26, POLR1C, FGFR1, EXOSC7, ELOVL3, HPRT1, COL9A1, ELANE, SOS1, RPL26L1, TLR7, SLC3A1, CALM3, GNG4, OR2M3, SDC1, LCK, DIO3, RAB5C, ITPR3, ALDH6A1, ACTG1, APP, MAPK1, SPN, TPR, ACOX3, RFC3, DRD1, ZWILCH, MUC2, SLC25A12, LIG1, FLNB, ANAPC5, PAK6, PREX1, APLP2, CCL18, PSMA4, PARP1, GJD4, CBL, ARRB2, PPP2R1A, PLPP3, H4C9, NRAS, ATP1A4, PPP2CA, NDUFA5, NMS, KCNA6, PGAM2, H2AX, RPN2, ADAMTS14, MAP3K7, NGF, JAM2, DCTN2, POLD1, ALDH1B1, MEF2A, EDNRB, CYP2C8, ATP6V1F, CACNB4, PSMC1, GRB2, FYN, CYP11B1, PRKG2, STAT5A, SRSF6, ACACB, POLE2, UGT1A6, ACSM5, IFNA10, SLC27A2, UGT1A10, CSNK2A2, SEC24D, PPP1CC, FGF7, NFKBIA, CNTF, CD247, TAF5, ERCC2, THPO, TYRP1, ARHGEF5, KCNJ15, RUVBL2, COL17A1, PSMB8, MTMR14, PSMC6, PSMD8, TUBB2B, CTNNA1, PSMA7, GNGT2, GNGT1, CAMK2A, FAM153A, SESN3, RBMX, GRIA2, RXRA, ACTN2, MCM2, CACNA2D3, LAMB1, RPS11, TNNI3, PRKAR2A, TAS2R40, FGF20, SNRPE, PSMD3, WNT2, MDM2, AGRN, ABCC3, AP2A1, PRKCB, MAT1A, PCCA, F11R, PRKACA, PRKAR1B, CACNA1G, MED29, ADCY9, HAUS2, MTOR, DPYS, VCL, FGFR3, XPA, NELFB, NR1D1, HSP90AA1, HDAC1, CHPF2, GTF2F1, PSMD1, RPS6KA4, IRF3, SLC15A3, NUP188, RAC1, PIN1, VAV1, CNR1, IL3RA, C8G, SLC6A14, POLA2, IL12A, EIF4G1, NFKB2, RPL30, STS, AICDA, PSMA8, COX6B1, XAB2, H1-3, PIK3R5, NDUFA1, MIP, GCNT4, MYH11, LYN, ADCY4, UBR1, HLA-C, MAOA, ATP5F1D, ANAPC11, KCNS2, LDHAL6A, AP2A2, FOS, ITGA2B, PRKCQ, FBP1, NCK1, SLC6A15, KRAS, SUPT4H1, RHOB, SUGT1, CLDN14, CCNH, DNAJC5, PFKP, CYP2J2, RBX1, HADHA, PSMC5, RPA4, UAP1

Column: mmc8.xlsx-Data_S7_Curated_geneset_list-Unnamed_35
Genes (375): SLC2A3, ITGB3, B4GALT7, ITPR2, TNNT1, WNT5B, GMPPB, PIK3CB, ABCG1, GNG10, CPE, DNM1, CCR3, AP2A2, BCAN, DBF4, ERH, CR2, TRIB3, SRSF7, MAP2K6, CLDN17, RASGRP3, SEC61B, CALR, PGM2L1, ECSIT, CBR1, SRPRA, BMP10, AP2M1, PSENEN, ASAP2, ARSL, VTI1A, KITLG, STAT1, ABL1, AK4, EDC4, KIR2DL4, GRK7, GTF2F2, STARD5, POLD4, NUP43, PCM1, RPL11, COL22A1, OLR1, MYL5, AKAP13, DNAJB9, NUP155, ILK, PTEN, FGF12, ST8SIA4, CD2AP, SLC25A17, SLC3A2, GNG8, NDUFA2, GPX5, ATP2C2, WNT11, LMNB1, OTUD5, ADCY7, FSHB, PRPS1L1, F2, NFKBIB, GNAQ, MAPK8, PSMC5, PARD3, PSMD3, CAMK2B, SORT1, PRLR, FGF8, KRAS, CALML5, GRK2, UQCRQ, FEN1, FGF18, PAK6, PSMD7, KCNA7, XPC, ATIC, TNFRSF1A, PRKAR2A, TRIO, B4GALT6, DCTN4, UGT2A3, AGT, RUNX1, RXRB, DUSP6, RNASE7, ATP2B2, STAT5A, HLA-DPB1, RPS18, PTPRC, JAK2, PGK1, RNF182, CAVIN1, ANAPC2, FOS, MAP2K3, GATA2, MUTYH, TAS2R41, APEX1, INMT, PLCD3, RPL26L1, TUBAL3, POLD2, APRT, WNT3, CERS3, KL, CDCA8, ACSL1, LIPC, PSMC3, HLA-DPA1, OR2T12, L2HGDH, UBE2U, DTYMK, CDC6, IL5, RAC1, ABR, COL19A1, CCL3, CYP11B2, SHC3, RICTOR, IFNAR2, DEFB107B, MGLL, NGF, TICAM2, RPL4, COPZ1, SERPINA5, LAMB3, ITGA5, PSMA5, H2AC14, NUP37, MGAT5, AKT2, CTNNA2, FGF22, TRAF3, GALNT7, PLCG1, MDM2, GSTM3, PPP2CA, NFATC2, COL4A2, MAPK12, CASP3, PSMB9, HDAC2, EDN2, SPCS1, KCNJ16, FGFR2, STAG3, ADAMTS5, ATP5PD, IKBKG, MYO5B, MYL6, H2BC17, PSMA1, IRS1, PSMD4, KCNS3, UBE2C, DEFB136, TAF6, RPA2, CACNA1D, PLCD4, RAET1L, AP1G1, TNFAIP3, H2BC9, GNG5, TLN1, FGF2, FGFR3, PRKAR2B, MAN1B1, ITGB2, RPS12, MAPK3, ADORA1, NPL, ACSL3, MCM4, PDE3B, ITGA3, SYCP1, PPP2R5B, LHPP, CALM3, CLOCK, NFATC4, ALDH7A1, AP2B1, EGF, EXOSC6, NRAS, NUP210, COL1A1, CNR2, ALDH2, PIP5K1C, LPAR1, IL4, PHB2, LDHB, SLC47A1, PSMB1, DGAT1, PRKACB, CD3E, POLR2L, PSMD2, DARS1, ATRIP, EXOSC4, RPL3, TNFRSF1B, HRAS, PARD6A, IFITM2, ACACB, PPP2R1B, BIRC5, RELA, DGAT2, VPS28, TOMM5, CARS2, ATG3, PRKACA, GDF5, EXOSC2, ARHGEF19, SERPINE1, LSM4, MAPK1, HRH4, TAB2, CYP2B6, RAB6A, ANAPC7, NFKB1, PSMD1, PSMD8, SETD7, GNGT2, PTPRB, PSMC2, HSPA4, PSMD5, MAP2K7, SMARCD3, ZFP90, MAPKAPK3, GTF2H4, NFATC1, GRB2, PKP1, RHOC, SUPT5H, ANKRD1, SNRPF, PRKX, CUL1, RFC4, NUP62, PPP2CB, PSMD9, SLC30A7, ULK3, AKT3, C8B, HDAC11, MAT2A, EPB41L1, UBA52, PSMB8, NFKBIA, POLR2H, ATP1B1, DLD, RPS6KA5, KDELR1, RPL36, NCBP2, PIK3CG, CYP27A1, CYP3A4, DRD2, H4C16, FBP2, F7, CCNC, HIP1, PLA2G2F, CSGALNACT2, XPA, GRIA1, OR6C76, ATR, ERCC3, HLA-DRB4, ALG6, SMPD1, CPS1, BCR, ABCG2, PRKCB, MNAT1, TYMP, DHX38, SOS1, CHEK2, UGT1A7, PSMC6, COL9A2, B3GAT1, PIK3C2A, MEF2C, DEFA1, HADHB, CTDP1, NDUFA6, PPP2R1A, SLC26A4, SYN3, ADCY6, CCL17, DNMT3L, PSMA2, SRGN, GNPTG, WNT8B, CACNA1F, ITGB1, H1-4, FBXW7, CENPI, GSK3A, ABCA8, NCBP1, IL1A, MCM5, TAT

Column: mmc8.xlsx-Data_S7_Curated_geneset_list-Unnamed_36
Genes (376): IFNA21, TERF1, ITGA5, ALDH7A1, PRKACB, SYVN1, TAS2R39, EDEM3, ASNS, ADCY3, PPP2CB, CD3G, DCLRE1C, PSMD2, NUP93, RFC5, GNG11, H2AC6, DLG1, FGFR2, TRAF6, MAP3K1, WNT10B, PRKACA, HLA-DPB1, CYP2B6, NCOR1, PTK2B, CENPP, VAV1, PPP2R1A, FGF9, PIK3R1, UBOX5, GTF2H2, PLA2G4B, MGST1, PTGDR2, PCYT2, F9, SELPLG, DLL3, DCK, MGAT4B, DGKI, CYP3A5, CPSF1, ITPKA, CCNH, HARS2, ATP2B3, VWF, RBCK1, CYP17A1, PRKAG2, TNNT2, NDUFA7, NME2, RXRG, LRAT, GTF2A1, PIK3C3, PLA2G2E, MAN2A2, DYNC1I2, DPYD, ALB, PRKCA, SLC36A2, SREBF1, PRKDC, AP2A2, MCM6, ITPR3, PGR, PSMC6, PSMD1, PPP2R5D, SOS1, SP1, SSR1, BTRC, HNRNPA3, CCL3L1, ITGB3, ACTG1, CNOT11, ITGB1, MAP2K1, ATP6V0D2, TDO2, IMPDH1, UGT1A8, PRF1, GPC2, NUP205, PRKCD, TNFRSF21, PRKAR2B, DNM3, LIG1, APAF1, SEC61A1, PLEC, PSMD10, FSHR, NADK, PSMB10, AIMP2, RPL5, ARSF, CHST12, CADM1, PIK3R5, ADAMTS14, TLR8, PSMD5, COL4A4, IFNA13, MAP2K6, ARRB2, TCEA1, DLST, LSM5, CDK1, PTPRC, BDNF, PSMB9, CCL20, ABCA4, PDGFA, MAP3K7, LSM7, GBP7, MAPKAPK2, AP2B1, ITGA9, FZD10, KCNQ5, TBC1D8B, PMEPA1, H2BC21, HLA-E, CAMK2A, RPS6KB2, RHOG, PSMD7, CCND1, MAML3, WEE1, SNRPB, MAPKAP1, ALDH3A1, KIR2DS1, GSTM2, C4B, NFKB1, SDC2, HDAC10, FCGR2A, NRAS, HPSE, DEFB134, CTNNB1, PSMD4, ACSL4, HK1, PCBP2, RBM8A, ANAPC4, EDNRA, RPL3L, SLC38A2, RPS13, ARHGAP35, EZR, LYN, AHCTF1, AGL, GABARAP, PSMB5, F2R, APPL1, GNG7, CAPN2, FGF17, PGM1, PCNT, SHC4, GALNT10, NFKBIB, ATP5F1D, HLA-DRB5, GPC3, CASP6, DUSP7, AP2S1, H1-5, ORC6, SLCO2B1, PRKX, TREX1, SKP1, NFX1, CNTFR, IL5RA, COL9A3, FGF13, PSMD8, MCM8, OR6C70, POLE, NDUFA3, NUP54, RASGRF1, CAMK4, RAC1, ATP6V1G1, SEC11A, DAXX, ANAPC5, SPTLC2, TAF9, NFATC3, UGT1A6, EDN3, CHP2, ARHGEF9, RASSF5, ADORA3, CCNT1, P4HA3, GRK7, UGP2, SHC3, RPA3, OR14C36, DEFB104B, EDN1, CD14, TOLLIP, IFNB1, NFAT5, DYNC1H1, DEFA3, GNG2, CLDN17, AXIN1, FOS, CCR4, GRB2, PSTPIP1, ACAA1, CHPF, ST8SIA2, IL5, HMGA1, KIF2C, MAPK8, DTX3L, STAT3, MDM2, RPL12, SNRPG, FGFR4, HLA-DQB1, LAMC1, SGK1, IKBKB, SLC5A5, COL1A2, STAT5A, PIK3CD, CEP43, VCAN, DRD3, MNAT1, ECM2, FGG, NTNG1, PSMD3, GNG13, FYN, MPI, TBCA, COPG1, CLDN18, RFC2, CPT2, GNAI1, CDKN1A, POLR2I, FOXO1, KRAS, HIF1A, NRG1, PSMA2, WDR77, CDC25A, PROKR2, SMPD2, CUL1, UGT1A4, RXRA, NFATC2, CAMK2D, PARP1, WNT2, SF3B3, CDC42, NR4A1, EGF, MLH1, WNT2B, CTSG, LPL, INS, NELFCD, XAB2, MDH2, PIP5K1C, CREBBP, MYC, SLC8A1, PSMC4, IKBKG, MAP3K10, RPS20, TXNDC12, MAPK3, KCNA10, GATA3, PSMD9, SLC22A15, PRKACG, RPS19, PAK1, PIP5K1B, PPP2R1B, ZNF597, CTPS1, MCM10, MAPK1, TLR2, MIF, NDUFA2, FOXO4, COLGALT2, APOA5, SKA2, NGFR, PSMB2, EIF4A3, HLA-DQA1, HIBADH, CYP27B1, SH3GL2, SLC44A5, ATP1B2, LILRB5, EIF4E1B, TBPL1, H3C13, EXOSC7, PPP2CA, PSMA6, ADCY4, PSMA3, ADGRE2, ARF1, STAT5B, GNAS, MPV17, TSNARE1, PSMC3, ACACA
